Paper: PMC12319119
Gene lists read by software from the paper's tables and supplementary files (Rummagene). Names were converted to human gene symbols, whatever the organism studied; row order is not kept.

Column: 41587_2024_2551_MOESM1_ESM.pdf-3-Gene_Use_sgRNA
Genes (12): ADIPOQ, CD36, DIO2, FABP4, GAPDH, GCK, MKI67, PLIN1, PPARGC1A, SLC2A4, TFAM, UCP1
